Paper: PMC7190872
Source: Rummagene, which extracts columns of genes from supplementary tables. Genes are given as human symbols even where the study used another organism, and not in the table's order.

Column: fimmu-11-00724.nxml--Genes
Caption: MEF2C (8, 9). Their potential roles and functions in TLR4-complement-NLRP3 signaling, are summarized in **Table 1**  AD risk genes involved in inflammatory responsesABCA7APOECD33CLUCR1EPHA1HLA-DRB1HLA-DRB5INPP5DMEF2CMS4A cluster (MS4A4E and MS4A6A)TLR4 variant (rs4986790)TREM2
Genes (11): ABCA7, APOE, CD33, CLU, CR1, EPHA1, HLA-DRB1, HLA-DRB5, INPP5D, MEF2C, TREM2
